Paper: PMC12734187
Gene lists read by software from the paper's tables and supplementary files (Rummagene). Names were converted to human gene symbols, whatever the organism studied; row order is not kept.

Column: ijms-26-12132.nxml-Table_4-Gene
Genes (10): EPHB2, FOXA2, FOXL1, HOXA5, NANOG, NFIC, PPARD, TFAP2A, TFAP2C, USF2
